Gene lists read by software from the paper's tables and supplementary files (Rummagene). Names were converted to human gene symbols, whatever the organism studied; row order is not kept.

Genes (551): AACS, ABHD17C, ACAT2, ACSL4, ACSS3, ADAMTS12, ADARB2, ADD3, ADGRA2, ADGRB2, ADGRG6, ADGRL1, ADGRL2, ADNP, ADORA2A, AEBP1, AFAP1, AFF3, AHDC1, AHNAK, AKAP12, AKAP8, AKAP8L, ALCAM, ALDH1A2, ALOX15, ALX3, ANGPTL2, ANKRD34C, ANXA2, ANXA5, ANXA6, AP1S2, APC2, APLNR, APLP1, APOE, APOLD1, AQP4, ARHGAP33, ARPC1B, ARPP21, ASB2, ATAT1, ATMIN, ATP1A2, ATP1B2, ATP6V0E1, ATXN7L3B, AUTS2, AXL, B2M, B3GAT1, BAG6, BCL7A, BCL9L, BGN, BMP6, BMP7, BNC2, BRINP3, BRSK2, BTBD3, C1QTNF3, C1R, C1orf115, CACNG5, CADM4, CALB2, CALR, CAMK2D, CARS1, CAST, CAV1, CAVIN1, CCAR2, CCDC80, CCN3, CD63, CD93, CDC42EP4, CDH4, CDH5, CDH8, CDHR1, CDK19, CDK5R1, CELF3, CEMIP, CFH, CGNL1, CHKA, CLDN11, CLEC14A, CLEC3B, CMA1, CNIH2, CNST, CNTN6, CNTNAP1, COG7, COL11A1, COL12A1, COL13A1, COL16A1, COL18A1, COL1A1, COL1A2, COL26A1, COL3A1, COL4A1, COL5A1, COL5A2, COL6A1, COL6A2, COL6A3, COL8A2, COLEC12, COMMD1, CP, CPA3, CPED1, CPNE4, CPNE6, CPSF6, CRMP1, CRY1, CSDE1, CSE1L, CSF1, CSNK1E, CSRNP2, CTNNA2, CTSK, CTTNBP2, CTXN1, CUX1, CYP1B1, CYP51A1, DAB1, DAB2, DACH1, DCN, DDR2, DDX39B, DGKB, DKK3, DLG2, DNAAF9, DNAJC27, DOCK1, DOCK5, DPY19L1, DRD2, DTX1, DYNLT3, DYRK1A, EBF1, ECM2, ECRG4, EDIL3, EDNRB, EEF1G, EEF2, EFEMP1, EGFLAM, ELOVL6, EMILIN1, EML1, EMP1, ENC1, ENY2, EOMES, EPB41L2, EPHA4, EPHB1, EYA2, FAM110B, FAM171A2, FAM220A, FAM43A, FBLN1, FBLN5, FBN2, FBXO21, FCGRT, FMOD, FNBP4, FNDC1, FOXC1, FOXG1, FRZB, FSTL1, FTL, GABRA2, GABRB1, GAD1, GAS7, GDA, GFAP, GFY, GHR, GIGYF1, GJB2, GJB6, GLRB, GNG2, GNG4, GPC3, GPR153, GPR88, GPRC5C, GPRIN1, GRAMD1A, GRM1, GRM8, GTF2IRD1, HAP1, HBB, HIP1, HMGCR, HMGCS1, HNRNPA0, HPCAL4, HS6ST1, HS6ST2, HSD17B4, HSP90B1, HSPA5, ICE1, ID2, ID3, IDI1, IGF1, IGF2, IGFBP2, IGFBP5, IGSF3, IL34, IL6ST, INSIG1, INSM1, IP6K2, IRF2BP1, ISLR, ISLR2, ITGB4, ITM2A, ITPKB, JAKMIP1, JCAD, KANK2, KANSL1, KANSL2, KDR, KHDC4, KIAA0408, KIF1C, KLHDC7A, KLHL25, KMT2B, KMT2E, KMT5B, LAMA1, LAMA2, LAMA4, LAMB1, LAMB2, LAMC1, LAMC3, LAPTM4B, LDB1, LDLR, LEPROT, LGALS1, LGI4, LHX2, LLPH, LOC728392, LOX, LPAR1, LPCAT1, LPP, LRFN4, LRP3, LRP4, LRRC17, LRRC32, LRRC4B, LRRN2, LRRTM1, LUC7L3, LUM, LY75, LYVE1, MAB21L1, MACO1, MACROD2, MAF1, MAFA, MAP2K1, MARCKSL1, MAU2, MAZ, MGLL, MIDN, MLLT1, MMP14, MN1, MPP2, MPPED1, MRC1, MRC2, MRGPRF, MSMO1, MTSS2, MYADM, MYCL, MYL12B, MYOF, NAPB, NCK2, NDST4, NELL2, NEUROD2, NFIX, NGFR, NID1, NID2, NKAIN1, NNT, NOS1, NPR1, NPY, NREP, NRG3, NRP2, NSG1, NTNG1, NWD1, NXN, ODC1, OGN, OGT, OLFML2A, OSR1, OTUD4, PALM, PARVA, PCBP3, PCBP4, PCIF1, PCOLCE, PCP4, PCSK2, PDZD4, PENK, PGAM5, PGM2L1, PHLDB2, PIK3R2, PKD1, PLCXD3, PLK2, PLOD1, PLPPR2, PLPPR3, PLTP, PLXNC1, PODXL2, POGLUT3, POU3F1, POU3F3, POU6F1, PPFIBP1, PPIC, PPM1E, PPP1R1B, PPP2R2A, PRELP, PRSS56, PRUNE2, PTBP2, PTGDS, PTGFRN, PTOV1, PTPN13, PTPN5, PYGM, RAB11B, RAB30, RAB31, RANBP3L, RAPGEF1, RARB, RASGRF1, RBFOX1, RBM3, RBMS2, RBP1, REPS2, RFX7, RGS8, RIMBP2, RPL35A, RPRM, RPS19, RPS2, RPS29, RXRG, SATB2, SC5D, SCD, SELENOP, SEMA3E, SEMA7A, SEPTIN3, SERPINF1, SERPING1, SERPINH1, SERTAD4, SETBP1, SF3A1, SF3B1, SH2B2, SHISA3, SIRT5, SKI, SLA, SLC12A5, SLC13A3, SLC13A4, SLC16A14, SLC16A7, SLC17A6, SLC17A7, SLC1A3, SLC22A6, SLC22A8, SLC24A2, SLC24A3, SLC25A36, SLC25A44, SLC29A4, SLC41A1, SLC45A1, SLC4A10, SLC4A4, SLC6A1, SLC6A13, SLC7A11, SLC7A5, SLCO1C1, SLFN5, SMARCD1, SNCA, SNED1, SNN, SOD3, SOX4, SOX8, SP8, SPARC, SPARCL1, SPEN, SPHK1, SPHKAP, SPP1, SQLE, SRM, SSBP3, STAB1, STARD4, STAT2, STMN1, STXBP6, SUN2, SV2B, SVEP1, SVIL, SYBU, SYN2, SYNDIG1L, SYNPR, SYT1, SYT6, TAF1, TAGLN2, TBX18, TBX21, TDG, TEF, TEK, TES, TET3, TFPI, TGFBR1, TGFBR2, TGFBR3, TGM2, THBD, THY1, TIE1, TJP1, TLE3, TLE4, TLL1, TLN1, TMEM132A, TMEM132C, TMEM64, TMTC4, TNNT2, TNRC6C, TRANK1, TSC22D1, TSHZ1, TSHZ2, TUBA1A, TUBB, TUBB2B, TUBB3, TUBB4A, TXNIP, UACA, UBALD2, UBE2QL1, UBTD2, UGGT2, ULK1, USF1, USP22, USP5, UTP15, VAT1L, VPS13A, WBP1, WLS, WNT6, WSB1, XKR7, YBX1, YTHDF2, ZBTB18, ZBTB33, ZCCHC14, ZIC1, ZIC2, ZIC5, ZMYM3, ZNF609
Column: 13293_2024_614_MOESM2_ESM.xlsx-Sheet1-Unnamed_1

Paper: PMC11094985
